Paper: PMC10247320
Gene lists read by software from the paper's tables and supplementary files (Rummagene). Names were converted to human gene symbols, whatever the organism studied; row order is not kept.

Column: MI2023-3648946.pdf-44-PDCD1LG2
Genes (7): BTNL2, CD274, CD40, PDCD1, TNFRSF18, TNFRSF8, TNFSF15
